Paper: PMC5593549
Gene lists read by software from the paper's tables and supplementary files (Rummagene). Names were converted to human gene symbols, whatever the organism studied; row order is not kept.

Column: oncotarget-08-56126.nxml--Symbol
Caption: induced by chronic hypoxia, including: HIBADH, ACADSB, ACAD9, ACADVL, HADH, PCCB, DECR1, ACOT9, ACADM, ACSM**2**  Mitochondrial proteins up-regulated during chronic hypoxia: focus on fatty acid oxidation (FAO)HIBADHACADSBACAD9ACADVLHADHPCCBDECR1ACOT9ACADMACSM2BSUCLG2CPT2
Genes (12): ACAD9, ACADM, ACADSB, ACADVL, ACOT9, ACSM2B, CPT2, DECR1, HADH, HIBADH, PCCB, SUCLG2
